Source: Rummagene, which extracts columns of genes from supplementary tables. Genes are given as human symbols even where the study used another organism, and not in the table's order.

Genes (6): SNX16, SNX18, SNX27, SNX3, SNX5, SNX9
Column: cells-10-00017.nxml--SNX
Caption: or degradation pathways, and degrading inactive or excess proteasome complexes. These are summarized in **Table 1**  List of mammalian sorting nexins and associated proteins (WASH) that play a role in the UPSSNX3SNX5SNX9SNX16SNX18SNX27retromerWASH

Paper: PMC7823608
